Paper: PMC8366138
Gene lists read by software from the paper's tables and supplementary files (Rummagene). Names were converted to human gene symbols, whatever the organism studied; row order is not kept.

Column: sj-docx-1-tam-10.1177_17588359211038477.docx-3-Gene
Caption: sj-docx-1-tam-10.1177_17588359211038477 – Supplemental material for TGFBR2 mutation predicts resistance to immune checkpoint inhibitors in patients with non-small cell lung cancer  Click here for additional data file
Genes (6): PDCD1, TIGIT, PDCD1LG2, LAG3, CD274, CTLA4
